Paper: PMC3940151
Source: Rummagene, which extracts columns of genes from supplementary tables. Genes are given as human symbols even where the study used another organism, and not in the table's order.

Column: v1.xml-Table_2-Gene_Symbola
Genes (33): ACE, AKR1D1, AVP, AVPR1A, CRH, CRHR1, CRHR2, CYP11A1, CYP11B1, CYP17A1, CYP21A2, CYP3A4, DHRS9, FKBP5, H6PD, HSD11B1, HSD11B2, HSD3B2, LEP, LEPR, MC2R, MC4R, NR3C1, NR3C2, POMC, POU1F1, PRKAR1A, PROP1, SERPINA6, SRD5A1, SRD5A2, STAR, TBX19

Column: v1.xml-Table_3-Unnamed_2
Genes (7): AVP, CRHR2, FKBP5, HSD3B2, MC4R, NR3C2, SRD5A1
